Paper: PMC10948341
Gene lists read by software from the paper's tables and supplementary files (Rummagene). Names were converted to human gene symbols, whatever the organism studied; row order is not kept.

Column: supporting_information_re1_clean_bbae054.pdf-1-Threshold_0_15
Genes (25): BUB1, PIDD1, MYH11, UBE2N, TP63, TBL1XR1, RHEB, ADCY9, PRDX3, APC, IL4, SOX5, RAB40B, NTRK2, PPP3CA, WDFY3, REL, MAP2K1, HMGB1, TPM2, YWHAZ, MKI67, PECAM1, PGK1, RET

Column: supporting_information_re1_clean_bbae054.pdf-1-Threshold_0_4
Genes (25): ADCY9, NOC4L, PML, HBEGF, DOHH, PECAM1, EIF5A2, EIF5B, RPL35A, MKI67, PGK1, RHEB, SIL1, PRKAR1A, MCM5, RAPGEF3, NTRK2, IL4, NCOA1, STAT6, YWHAZ, NPAS2, APC, BUB1, TBL1XR1

Column: supporting_information_re1_clean_bbae054.pdf-1-Threshold_0_7
Genes (25): PRKAR1A, SORT1, APC, RET, RBM25, CDKN1C, TBL1XR1, ADCY9, DDX28, UBE2N, HSD17B6, TP63, H2AZ2, EIF5B, NPAS2, MCM5, SRD5A1, NCOA1, PML, BUB1, RHEB, STAT6, YWHAZ, TCAP, ARNT

Column: supporting_information_re1_clean_bbae054.pdf-1-Threshold_0_9
Genes (25): CDKN1C, RHEB, LUC7L3, BUB1, ARNT, NTRK2, EIF5B, IL4, TP63, NCOA1, SORT1, WNT8B, STAT6, LRP6, TBL1XR1, SRD5A1, ADCY9, EIF1AX, PML, EIF5A2, HSD17B6, NPAS2, RBM25, DOHH, APC

Column: supporting_information_re1_clean_bbae054.pdf-2-Threshold_0_15
Genes (25): SLC32A1, JUN, YWHAH, ENO2, ATP2B2, MAST1, CALM3, IL1B, SNAP25, GABRG2, IL6, SNCB, SYP, STMN2, GAP43, GAD2, FOS, NTRK2, DNM1, GRIN1, SYT1, BDNF, SYN1, SNCA, KCNQ2

Column: supporting_information_re1_clean_bbae054.pdf-2-Threshold_0_4
Genes (25): EDN1, TH, IL6, DNM1, VAMP2, SYT1, SYN1, KCNQ2, IL1B, STXBP1, FOS, SYP, GRIN1, CALM3, SNCA, SNAP25, JUN, SNCB, FGF2, CD44, SLC32A1, SOX2, GAP43, BDNF, GAD2

Column: supporting_information_re1_clean_bbae054.pdf-2-Threshold_0_7
Genes (25): BAG3, DNAJB1, IL6, EGR1, CALM3, CDK5, PAK1, SNCA, GRIN1, VCAM1, SYT1, HSPA1A, SLC32A1, CACNG2, SYP, STXBP1, CD44, FOS, GAD2, BDNF, FGF2, JUN, SNAP25, VAMP2, DNM1

Column: supporting_information_re1_clean_bbae054.pdf-2-Threshold_0_9
Genes (25): CCL2, VAMP2, DNM1, SLC6A3, BAG3, CXCL10, IL1B, PAK1, HSPA1A, STXBP1, CACNG2, CD44, FOS, SNCA, NCAN, SYT1, CDK5, IL6, CDKN1A, SNAP25, IRF1, JUN, FGF2, EGR1, JUNB

Column: supporting_information_bbae054.xlsx-DEG_result_opioid-geneName
Genes (285): NPAS2, STAT6, BLZF1, PTK6, ZNF205, HLA-DQB1, NLRP3, PML, ADH5, EXTL1, RBL1, LMF1, HSF2, INTS1, TCAP, TSEN2, APC, PRKAR2B, TSSC4, MOBP, GPLD1, LTBP1, KANK3, ICMT, YWHAZ, CXCL11, TP63, SKAP2, CAMK1G, SLAMF7, PTPRN2, GYPA, TF, CERS4, F5, CDKN1C, FAM149B1, EDF1, GDE1, RRBP1, RIPOR2, CEP76, TBL1XR1, ACOT7, PEG3, SOX4, PIGQ, FHL1, MYCN, TRIM33, GALNT10, AFG2B, ZC3H7B, CSPG4, NOC4L, MCM5, CLXN, FGF18, ANGPT4, SMG5, WARS1, CEP131, PRR11, RRAS, SOX5, KCNAB1, AKAP11, WDR62, HPCAL1, HBEGF, PHKA1, ZGPAT, AP1G2, ITGA3, HRH1, DDX28, NCOA1, FUT4, ZWILCH, PIBF1, SPRED2, CCHCR1, PFKFB2, OBP2A, RHEB, ADCY9, EHD1, EEF1D, EFNA1, RIN3, LUC7L3, WT1, NTSR1, PPIL2, GIT2, ZNF783, RBM25, USP34, TRMT1, ARHGEF10, NDE1, GPR137, EIF5B, MAP2K1, ACSM3, IL36RN, MED13L, DES, PPFIBP1, KIF1C, OR2H1, PDPN, ZNF771, PRKAR1A, TRIM17, CDYL, RASAL2, PPP3CA, ZNF408, ZNF460, PACS1, TFEB, FDXR, NEK3, PIAS4, RFX7, ZNF444, MCTP1, FRZB, RORB, RPL35A, RAP1GAP, BUB1, DKKL1, GABRA2, UBE2N, APAF1, BRF1, MYH11, EIF5A2, CAPN3, TBX1, DNAJB9, ATP6V1G2, RRAGB, TK1, FOXI1, PTMA, CXCR6, P3H4, SRD5A1, TIMP3, H2BC12L, B4GALT6, WDFY3, H2AZ2, MYLK3, QPCTL, UBE2H, GABRB3, ARNT, DNAH17, BTN3A3, NTRK2, HMGN4, WHR1, ATP2B1, ZSCAN16, MIPEP, PCBP2, TFAP2A, DHX57, SCN3A, BACE2, XPO7, REXO4, DCTN4, PGK1, GPR37, CHAF1A, DGKB, HSD17B6, PRPF6, HIPK1, BMX, IGFBP7, PDE10A, TENT5C, GPR88, GATM, NTN3, NUP160, SRR, CD164, FGA, OCLN, EXOC3, DOHH, PLEKHG3, SMARCD2, DLEC1, PDE6D, GNB5, ASTN1, MTHFR, IL4, RAB40B, DNAJB2, HMGB1, TCIRG1, HLA-DRB4, FASTK, RAPGEF3, KHK, CAP2, SORT1, MINK1, PSPN, WBP11, LZTS1, PTPN12, EID1, ANKZF1, HAUS2, TMEM143, TPD52, ASIP, GOLPH3L, RET, DRD1, KRT15, ALDH1A2, INPP4A, AKR1C4, EIF1AX, GJC2, SMIM8, REL, PAPPA, LRP6, MAFB, FRMD4A, KBTBD4, SLC25A15, PIDD1, OPA3, CPM, GLS, S100A5, TPM2, ENC1, NIPSNAP2, SIL1, DZIP1, TNFAIP2, AIF1, CDC42EP2, ARC, SLC17A2, APOL2, NUP188, B3GNT2, PECAM1, CFDP1, FOXE1, FAS, DEDD, MKI67, MAT2A, CACNA2D1, STAM2, SMR3B, TRA2B, MTG1, ZNF157, BAZ1A, WNT8B, UCP1, NCF1, TRO, PRDX3, SLC16A5, PCSK5, IL17B, GCAT

Column: supporting_information_bbae054.xlsx-DEG_result_cocaine-geneName
Genes (758): LRRC49, NPTN, ANXA1, PTPRN, TMEM35A, TMBIM4, ADAM17, SYT17, B4GALNT1, HSDL2, DNAJC12, RUNDC3A, IL4R, CCL4L2, GALNT15, PODXL, IER3, ENTREP1, MAOB, THBS1, STXBP1, YAP1, RRAD, SLITRK1, SYNGR3, PKIB, AQP11, SLC16A3, ALPL, NEFL, PEX11B, CUX2, NXPH1, OCIAD2, KRT222, ATP1A3, PLCXD3, EPDR1, RNF41, RIMS3, CTIF, RERG, KIF3C, ACOT7, PVALB, HLA-B, REEP1, KCNJ6, SLITRK3, MPPE1, UBE2J1, PDE1A, CRISPLD2, RTL9, COL4A1, DTNA, PDZD7, PITPNC1, LIX1, MESP1, SOX9, KIF21A, CDK5R2, UBASH3B, UBE2O, BAG3, NTSR2, GARIN5A, TUBB, SRARP, MGP, GSTM3, SLC6A15, NECAP1, MCL1, PAPPA, FAXC, STX11, GPRIN2, SERPINB1, TGFBR3, SYN1, ATP2A3, CNST, ATL1, CBS, GLS, CHI3L2, RPL37, LGI2, HAMP, HMGN1, GFPT2, ICA1, TRAPPC14, P2RY13, CCL3, RAB9B, SVOP, IGFBP4, ANOS1, ISM1, PTGS2, ATP6V1B2, GPR162, EXTL2, MRAP2, SNAP25, INPP4B, SOX2, CREG2, HSPA6, TIPARP, ABCB9, GOLIM4, GNG3, DDIT4, TRIB1, DDC, RASL10A, SV2B, KLF11, TAP1, SUSD1, RIMKLA, VAT1, CNIH3, AGK, ABI3BP, DIRAS1, EFEMP1, ADARB1, ATCAY, LIMK1, AFF2, GAD2, SMIM29, SLC8B1, SRPX, RAB11FIP5, SYT4, ADAMTS9, BTG3, SYT3, ME3, H3-3B, MXD1, MYG1, RHOBTB3, SLC67A1, GADD45B, ZNF219, ZNF503, MLKL, DOK6, PGAP4, CD14, PITPNM1, PPP1R15A, NTS, SRI, FOS, BLZF1, ANGPT2, GAP43, MYOF, TP53I13, MAP2K4, TUBB3, NUDT18, HCFC1R1, ZNF786, DYNC1I1, ATXN7L3, FGF12, CMAS, LDLR, OGDHL, HOGA1, NUDT14, PACSIN1, KCNMA1, RCN1, SV2A, ATP2B2, CPXM2, DIPK1B, STON1, TMEM191B, ENTPD4, TSEN34, ATP6V0D1, ASIC2, ENTPD3, OR2L13, SMOX, NSG2, APOL2, AJAP1, AQP1, SLC25A22, HERC5, SYNGR1, DSE, FBLN7, H2AC18, SELE, RNF141, SCARA3, KLC1, SLC32A1, KIFAP3, TFRC, CD44, PELI1, S100A16, PLIN2, FAM43B, KLF6, FOSB, STAT4, MDH1, GABRG2, CERS6, SLC25A37, C2CD4B, H2AC20, AKR1B1, SPATC1L, P4HA1, RGS4, ZFP36, CADPS, LRRC32, HK1, HBG2, MOAP1, ST8SIA3, CYP4V2, DLC1, NINJ1, MYO5A, AEBP1, RGS16, ANKRD34A, FOXQ1, SLC7A4, FSD1, DIRAS2, CRMP1, SNTB1, FGF9, RDH12, YBX3, BTG2, HARS1, FXR2, PGM2L1, CKMT1B, FAM216A, BDNF, AGTR1, FERMT2, RIDA, PRRT3, TNC, RET, RCAN2, GALNT9, MGST1, IL17RD, SDS, FOXA2, ATP13A2, PPP1R3C, BCL6, TOX2, HIPK2, GOT1, BEX1, GPR4, ALDH1L1, GDPD5, DNAJB1, NFIB, ETNPPL, SYTL4, SPRY2, TNFRSF10B, MCUB, SLC16A9, CXCL8, SLC1A3, GABARAPL1, CLPTM1L, NCDN, RAB6B, EMP1, UNC5A, PI4KA, HLA-E, RAPH1, SRGN, FRMPD1, CHRM5, ATP1A1, ATP6V0B, CLN5, ANTXR1, CHSY1, SERF1B, RAB15, GSTM2, SAT1, MYO10, ANXA6, EDN1, CDH8, CLIC1, ZC2HC1A, PNMA3, NDUFV1, CCNA1, CAP2, STOM, GALT, THY1, RTN2, CAMKV, SYP, DHDDS, CORO2A, TUSC2, PTTG1IP, CDH5, TMX4, RBFOX2, CH25H, UPP1, RBM14, TAF15, PLPPR4, ASPH, SDC1, LIN7B, SLC25A4, CCL8, PCDHB9, RASD1, CBLN2, PIN1, ASNS, NAV2, PLCD1, RELL2, SLC1A1, SULT4A1, GNA12, SYT1, FGF2, TGIF1, ATP5F1B, SOCS3, NAPB, GPR26, CKMT1A, CDK14, ATP1B2, FBXL16, SMARCC1, WDR41, LRFN3, ZNF385D, NFKBIA, MKNK2, CLEC2L, OPCML, ETS1, GBA2, FBXL2, EXOG, SCG2, LGALS3BP, RAB3IP, VSNL1, GBE1, TAGLN3, LY6H, BEX5, AKR1C2, IER5, NFIC, BHLHE40, TMEM267, SYT7, NTRK2, NMNAT2, CACNB3, ZC3HAV1, CCN1, CCL4L1, CCL3L1, PAK1, ARHGEF6, UCHL1, ADM, PAMR1, TBC1D19, RANBP3L, GRAMD2B, CXCL10, PRPH, MAST1, SAP18, TCEA3, SERPINH1, ALDH7A1, CLSTN3, DNM1, CD93, DAPL1, IFITM2, IGFBP7, OSBPL10, DCLRE1C, CAMK1G, ASCC2, PPP2R5B, TM4SF1, CCDC85A, HEY1, ELAVL2, DTWD2, TH, TUBB2A, CDKN2D, CARMIL2, MAPRE3, CSF2RA, TNFSF14, C1orf54, NFIL3, HSPB1, SRRM4, JPH4, AMPH, FCGR2A, DNAJC15, KIAA0513, AQP4, LDB2, FAM181A, SNORC, CRYGD, ATF3, YWHAH, SCN3B, DHRS3, LRRN3, HSPA12A, BSN, STMN2, KCNB1, SLC2A6, CADM1, ABCF3, PDXP, PNOC, IGFBP5, NRIP3, TUBB6, HOPX, EHBP1, JUN, NPNT, SERPINA3, USP5, NOS3, CCL20, CALM3, GRM1, ABCG4, ATP6V1C1, SFXN4, RITA1, MAP7D2, F3, CDK5R1, SYNPR, ANKRD29, LRFN5, SOCS2, SLC6A3, FIG4, DENR, PODXL2, IL17RB, ELAVL4, TNFRSF6B, CAPRIN2, PNMA6A, PCP4, GLRB, PPM1E, DCLK1, ISG20, KCNE5, JUNB, RAB3C, CELF3, PTPRN2, FBXL15, PRPS1, CCDC136, C1orf216, GPRC5C, CHD5, TUB, RALYL, ENO2, LILRA5, TAFA3, CACNG3, PPP1R14C, CAPS, TPGS2, BMP7, MYT1L, PARM1, SCAMP5, PLA1A, CACNG2, SNCA, EBF3, RUSC1, NETO2, HSPA1A, FKBP14, TGM2, PLOD2, FDX2, MAP2K3, APOLD1, VCAM1, RAX2, TNFRSF1A, TIMM10, MSI2, NEFM, PTDSS1, VASN, SPARCL1, TMEM130, CHURC1, GASK1B, SLC4A5, SNCG, EGR1, HAPLN4, NCEH1, IFITM1, VAMP2, KCNQ2, FOXA1, RAP1GAP2, PRKAR1B, MPZL2, CACNA2D2, DCAKD, RIPK2, RHBDF1, CEBPD, MAGEE1, PTGR2, VDAC3, MIDN, RSPO2, SERTAD1, C6orf136, NCAN, SLC12A5, INA, MAP1LC3A, NME1, COMTD1, ROBO2, ADGRL1, SYT13, YES1, CPLX1, INPP5J, CEND1, FAM135B, GSTT2, CSRNP1, KLHL13, GBP2, CCNL1, PLSCR4, ANK1, CALY, CEBPB, SNCB, SPON1, AAK1, TMEM25, N4BP2, POPDC3, TBC1D9, SPTBN4, GABBR2, SLC35D3, MAP2K2, ARHGDIG, TSPAN13, APOC1, EHD4, IL17D, ECRG4, WLS, CALD1, SERPINE1, SERGEF, SLC4A3, BASP1, ZFP36L1, SOD2, SSTR1, VARS1, CTSH, DMTN, NIBAN2, CAMK2N2, CNTNAP1, ABCA1, GRIN1, HFE, ALAS2, CEP41, HSPA1B, NIPSNAP1, NSF, SLC33A2, AKR1C3, ATP2B3, PRRT2, RNASE1, SERTAD3, ICAM2, CORO1A, AHNAK2, OPRL1, UNC13C, MAP4, ECE2, OTUB1, CBLN1, PLCB4, APLNR, DUSP5, ADAM23, CA2, NPM2, PLD3, FTH1, BBOX1, CDKN1A, ITPRIP, CHSY3, ADAMTS1, TMEM59L, HILPDA, GSTO1, CADPS2, PPTC7, S100A9, MLLT11, IFTAP, UHMK1, CAPN5, ACHE, IL6, ALDH1A1, UQCRB, PLA2G2D, IL33R, CSRNP3, BTG1, CD99, CTXN3, DNM3, S100A10, SLC8A2, DRD2, MAP4K4, CDK5, IL1B, NEFH, CXXC4, SPINT2, ERC2, SLC35F1, FGF1, XKR4, RPS26, BSCL2, VSTM2L, TRIM3, PNKD, SERPING1, SLC18A2, SLIT2, ACSL5, MSN, PDK4, MAPK8IP2, TIMP1, TMEM47, DLK1, GABRB3, CCL2, NSG1, NELL2, SEZ6L, CLYBL, NLRP8, JAM2, LMX1A, CNIH2, RAP1GAP, IRF1, USP49, DPYS, PEBP4, SLITRK4, DEPP1, NFKBIZ, ARK2C, CYP2S1, ST3GAL1, SNPH, GSTM1, ACSBG1, PNCK, TRPV2, CNN3, RGS7BP, ANXA11, EML3, AP3B2, VIM, SHMT1, S100A8, SORBS1, CHGA, HPRT1, SCO2, ERF

Column: supporting_information_bbae054.xlsx-opioid_network-node1
Genes (60): ATP6V1G2, ADCY9, ANGPT4, PDE10A, HIPK1, PIAS4, PDE6D, AP1G2, CFDP1, ARC, APC, MED13L, H2AZ2, B3GNT2, RAB40B, TBL1XR1, PGK1, AKAP11, RAPGEF3, RAP1GAP, GIT2, ACOT7, MAP2K1, GNB5, LRP6, PIDD1, PPIL2, MTG1, RHEB, PTK6, GLS, PPP3CA, SMARCD2, MAFB, BUB1, PML, SIL1, RET, CHAF1A, ARNT, NCOA1, MKI67, EIF1AX, RBL1, NTRK2, PRKAR1A, PACS1, PRKAR2B, GOLPH3L, EIF5B, NPAS2, RPL35A, ICMT, H2BC12L, EXOC3, IL4, APAF1, MYCN, NCF1, BAZ1A

Column: supporting_information_bbae054.xlsx-opioid_network-node2
Genes (69): TFAP2A, DES, WT1, PDE10A, RRAGB, RRAS, RET, TFEB, NUP160, PACS1, PRR11, RAPGEF3, TIMP3, FOXI1, DRD1, USP34, FRZB, HSD17B6, MYCN, MINK1, ZWILCH, PRKAR1A, CDYL, TBL1XR1, WNT8B, WDR62, TRIM17, NDE1, PTK6, SPRED2, PRKAR2B, H2AZ2, STAT6, EEF1D, HMGB1, PDE6D, HRH1, GNB5, TCIRG1, NTRK2, YWHAZ, PTPRN2, MCM5, GDE1, PTMA, BMX, UBE2N, FOXE1, TK1, WDFY3, RHEB, SLC17A2, CDKN1C, SEPTIN9, CAP2, PIAS4, APC, TP63, ZNF408, CHAF1A, MAT2A, BUB1, LRP6, MKI67, PGK1, KIF1C, MAP2K1, RBL1, RAP1GAP

Column: supporting_information_bbae054.xlsx-cocaine_network-node1
Genes (423): FOS, NELL2, CCL3L3, SYT1, KCNQ2, LMX1A, RET, CCNA1, MAP1LC3A, RAB15, CERS6, KIF3C, CSRNP1, IFITM2, NRIP3, ALAS2, NOS3, ARK2C, PRRT2, SLITRK3, LGI2, HSPA6, PCP4, BTG2, APLNR, OR2L13, ACHE, BCL6, CLEC2L, CCL4L1, PPM1E, GPR162, NSG1, FBLL1, PIN1, MSN, ANXA1, MLLT11, AGTR1, HBG2, DOK6, HK1, ATP1A3, PDE1A, CD93, DTNA, SNPH, AP3B2, CREG2, BAG3, ADAMTS1, IL4R, CCL3, CADPS, SEZ6L, AMPH, RCAN2, ETS1, ABCG4, JUN, CD14, B4GALNT1, INA, IRF1, CDK5R1, BTG3, NCDN, MAST1, PLA2G2D, MAPK8IP2, CHD5, ELAVL4, NSG2, LDB2, IL6, PLIN2, GSTM3, HAPLN4, CPLX1, CEBPB, ICAM2, MAP4, ADARB1, CCL8, OGDHL, DDIT4, IGFBP7, GNG3, IL17D, ANGPT2, NMNAT2, ICA1, CNIH2, SNCB, CCNL1, SSTR1, RALYL, PTPRN2, FCGR2A, AQP1, KLC1, GRM1, ASIC2, MAPRE3, DYNC1I1, HERC5, ROBO2, RASD1, IER5, ATP6V1B2, BBOX1, PTPRN, ETNPPL, ASPH, GSTM2, SLC1A1, SCG2, NFKBIA, CCL2, CUX2, PLPPR4, GADD45B, MSI2, ECE2, ASCC2, MYT1L, MAOB, DNM1, SCAMP5, CSF2RA, SYNGR3, ARHGAP44, MAP7D2, CHGA, ERF, EML3, PNCK, CDH8, DNAJB1, RBM14, CDKN2D, ANXA11, NETO2, IGFBP4, HAMP, CADM1, ATP1B2, FTH1, CAMK2N2, LIN7B, PAK1, GOT1, SV2A, ARHGEF6, PRKAR1B, GFPT2, ALPL, SLITRK4, DUSP5, AQP4, CACNG3, CDK5R2, ATF3, SCN3B, HPRT1, RAB6B, MAGEE1, ABCA1, DCAKD, CH25H, AKR1B1, GABBR2, CDKN1A, ST8SIA3, MAP2K4, PRPH, SVOP, CA2, NAV2, LDLR, RIMS3, ATP5F1B, CALD1, NAPB, SOX2, CBLN1, FOXA2, ARHGDIG, GNA12, COL4A1, BDNF, FGF12, DIRAS1, SNTB1, CELF3, JPH4, BSN, FGF1, INPP5J, ASNS, DLK1, BMP7, IL17RB, GBP2, CUX1, CACNB3, SERF1B, CCN1, ANK1, SLC6A15, PITPNM1, NDUFV1, HARS1, EGR1, ACSBG1, GAD2, SLIT2, RUNDC3A, MYOF, KCNJ6, H2AC20, SYP, SV2B, KCNMA1, FIG4, FOXA1, CORO1A, ABCF3, KRT222, GABARAPL1, FXR2, NTSR2, CNTNAP1, CALM3, OPCML, CD36, HSPA12A, RSPO2, DMTN, SYN1, RAB11FIP5, STMN2, ADAM17, CLIC1, PLCD1, IL33R, MAP2K2, NIPSNAP1, SLC1A3, CAP2, LIMK1, HSPA1A, FAM43B, ATP2B2, ADM, NSF, CACNG2, MCL1, NEFH, CTSH, FOSB, CCL20, RHOBTB3, NEFM, SLITRK1, APOLD1, MYO5A, H2AC18, SEPTIN3, CTXN3, ALDH7A1, SLC6A3, ATP13A2, CALY, FOXQ1, SPARCL1, SLC4A3, PTGS2, CADPS2, MGST1, CDK14, BEX5, DEPP1, SERPINA3, IL17RD, EFEMP1, GRIN1, CLSTN3, CXCL10, SLC18A2, DCLK1, CKMT1A, SLC8A2, DIRAS2, HEY1, FAM135B, NCAN, CRMP1, PLCXD3, PLCB4, MKNK2, RAP1GAP, SYNPR, CCDC85A, KIF21A, SLC32A1, ATCAY, STXBP1, FBXL16, CLN5, HFE, SNCG, SHMT1, IER3, CNIH3, GPR4, EHD4, PVALB, ADAM23, BASP1, PGM2L1, ATL1, IFITM1, BSCL2, CEBPD, RAB3IP, CAMK1G, STON1, PNMA3, ISG20, RNASE1, CKMT1B, AKR1C3, ATP6V0D1, GALNT9, ATP1A1, FGF9, NTRK2, CAMKV, AAK1, ALDH1A1, GABRG2, CACNA2D2, CORO2A, ALDH1L1, SLC35F1, NXPH1, NEFL, ELAVL2, KCNB1, GSTO1, APOC1, SYNGR1, PLD3, HLA-B, CBLN2, CSRNP3, SRRM4, IL1B, S100A10, ERC2, CDK5, MYO10, GSTM1, SULT4A1, SPTBN4, DENR, EDN1, PNKD, HLA-E, CXCL8, AKR1C2, REEP1, EMP1, GABRB3, CDH5, NTS, LRFN5, HIPK2, PPP1R15A, LY6H, IGFBP5, GLS, CD44, SLC25A22, BEX1, DRD2, HSPA1B, GAP43, GLRB, SLC12A5, PACSIN1, ATP2B3, HSPB1, ENO2, KIFAP3, HOPX, RBFOX2, SNAP25, MFSD6, ANXA6, H3-3B, MDH1, SNCA, DNM3, BHLHE40, CCDC184, DNAJC12, STX11, GBA2, RAB9B, CRISPLD2, NECAP1, RGS7BP, SLC25A37, FGF2, RAB3C, F3, CEND1, DDC, RGS4, NPTN, HMGN1

Column: supporting_information_bbae054.xlsx-cocaine_network-node2
Genes (317): HAPLN4, PPP1R3C, TIMP1, PIN1, MAST1, TUBB, GALNT9, RIMS3, LGALS3BP, SPARCL1, NEFM, IER3, ZFP36, NSF, STAT4, TNFSF14, PEX11B, SVOP, NFIL3, SYNGR1, RHBDF1, SORBS1, HSPB1, EHD4, SLITRK3, RAP1GAP2, MKNK2, TAF15, IGFBP5, PODXL, GAP43, SYNPR, PDK4, TUBB6, DNM1, P2RY13, TMBIM4, REEP1, SDC1, TNFRSF10B, VIM, KLC1, KIF21A, SYT17, RRAD, YBX3, HSPA12A, SLC25A4, SYP, VARS1, SLIT2, STX11, VSTM2L, DRD2, UNC13C, SOCS3, FOXA1, TUB, KCNQ2, SERPINB1, LDLR, XKR4, TFRC, FAM43B, FOS, SYTL4, PNOC, SULT4A1, MAP4K4, JPH4, VDAC3, SAP18, SLC8A2, SNCB, UCHL1, SLC25A37, SYN1, SRGN, PTPRN, MAOB, ST8SIA3, GBA2, SLC1A1, TGFBR3, MSN, S100A10, SNAP25, SMARCC1, UBE2J1, MYL12A, SNCG, TMEM130, RAB11FIP5, RGS16, SOX2, FBXL16, ROBO2, NINJ1, VAMP2, LIMK1, RBM14, SLC25A22, SYT3, PELI1, HOPX, OPCML, NSG1, TRPV2, GABRG2, PRRT2, PAPPA, RAB3IP, ISG20, RUNDC3A, GAD2, KCNJ6, TAP1, HAMP, MYT1L, TRIB1, SYNGR3, MAP4, SRRM4, KCNMA1, GNG3, NAPB, GADD45B, YES1, MLKL, THBS1, RGS4, ELAVL2, SRI, JUN, UHMK1, IL1B, SPTBN4, SHMT1, GABARAPL1, ENO2, NOS3, PTGS2, SAT1, NTRK2, IRF1, RAB3C, GABRB3, JUNB, MGST1, SYT13, H2AC20, ZNF219, SERPINH1, GRIN1, HEY1, GPR162, PGAP4, SOX9, NCDN, GNA12, HIPK2, MAP1LC3A, DNM3, PDE1A, SYT1, SLC1A3, GRM1, NCAN, TUBB2A, NFIC, PNCK, NRIP3, SV2B, NMNAT2, ERC2, RAB6B, H3-3B, IL4R, HSPA1A, NFIB, PTPRN2, IL33R, EHBP1, YWHAH, VCAM1, MCL1, SNCA, PRKAR1B, PLCD1, STXBP1, TNC, TOX2, TH, PNMA3, MYOF, SLC16A3, SPRY2, IFITM1, TNFRSF1A, ELAVL4, NEFL, PI4KA, PVALB, RERG, RET, STON1, SELE, GLS, FOXA2, SSTR1, SLC12A5, SLC18A2, HPRT1, SLC6A3, LDB2, PDXP, NFKBIZ, GSTM1, RSPO2, YAP1, STOM, H2AC18, PEBP4, MAP2K3, SOD2, KLF6, MGP, DPYS, S100A9, SEZ6L, IGFBP7, UNC5A, ICA1, TMEM59L, SERTAD1, THY1, SYT7, PLA2G2D, NME1, TIPARP, SERPINE1, NFKBIA, DYNC1I1, RAB9B, MXD1, GABBR2, NTS, NTSR2, DTNA, TNFRSF6B, SLITRK1, MYO5A, SCN3B, LY6H, MDH1, HSPA1B, PAK1, PLOD2, SNPH, UQCRB, SMOX, INA, HERC5, GPR4, RNF41, S100A8, TGM2, TGIF1, ZC3HAV1, GSTM3, MAP2K4, RASD1, PACSIN1, GSTM2, PLIN2, RGS7BP, S1PR1, MAP2K2, SCG2, FIG4, IGFBP4, IL6, KLF11, NXPH1, SERPING1, SYT4, HSPA6, SLC32A1, TAGLN3, RTN2, EDN1, RAP1GAP, HLA-B, LRRC32, RIPK2, FOSB, RNASE1, LRFN5, KCNB1, INPP5J, SV2A, PPP1R15A, SEPTIN3, SOCS2, TUBB3, STMN2, MAPK8IP2, OPRL1, FTH1, ZFP36L1, VSNL1, HMGN1, IER5, NECAP1, SCAMP5, TM4SF1, NEFH
